Paper: PMC8857783
Gene lists read by software from the paper's tables and supplementary files (Rummagene). Names were converted to human gene symbols, whatever the organism studied; row order is not kept.

Column: 13073_2022_1022_MOESM1_ESM.xlsx-Table_S5-Table_S5_Coexpression_analysis_of_PLCG2_in_human_microglia_scRNA-seq_analysis
Caption: The demographic information of participants included in this study is summarized in Table **1**  Additional file 1: Table S1: PLCG2 expression levels in different brain regions. Table S2: Levels of plaque mean density, and the expression levels of PLCG2, AIF1, and TMEM119 in MSBB cohort. Table S3: Differential expression analysis from CN with 25th-percentile PLCG2 gene expression levels and 75th-percentile PLCG2 gene expression levels. Table S4: Differential expression analysis of mouse data. Table S5: Co-expression analysis of PLCG2 in human microglia scRNA-seq analysis
Genes (2404): MCTS1 PSME3IP1 SKP1 PPT1 NKTR BTF3 PDCD6IP GRN TNFRSF1B COPB1 H2BC21 POLR2K C19orf53 PARK7 TMEM243 SPTLC2 PAIP1 POLR1D VSIG4 GLB1 AOAH MMD HHEX UQCR11 MPC1 ECHS1 GSDMD SELENOK CIAO2A KARS1 AMD1 COX6A1 SH3BGRL3 OTUB1 CFL1 SSR4 TRMT1 LRP1 HSPD1 LAIR1 ARID5A RPL30 ZNF652 PSMA1 RPL36 HNRNPR HAGH RBBP6 RB1 GPATCH2L DNAJC19 MAGOH BLNK PRKAR1A RPL9 DGKZ DSTN RPS10 PSMB2 SMARCC2 PUM3 YTHDF2 NSA2 RAB11B PSMA6 NSUN5 ARRB2 RPP21 SRP19 TRAPPC1 ARGLU1 SH3BGRL TNRC6A IL1B ATP5F1B TMBIM4 DUSP23 TMEM176A RPL35A WDR83OS PDXK CSGALNACT1 BROX FAM13A KLF3 TRABD RPN1 COX7B FLOT1 XPA PGLS PSMA2 SIGLEC10 ALOX5AP ANP32B PPM1G CYB5R3 NME4 UGCG AKAP13 UBE2E1 ANKRD12 ZBTB16 HM13 FAAP20 RNASEH2C C14orf119 UXT RSL24D1 AK2 TOMM6 ANKRD11 MAX PDCD5 RPS27L SFMBT2 AKR1A1 MYL12A RNF149 RPL41 SERF2 TMEM119 ATP6AP2 PPP1R2 TXNIP MRPL52 PTMS NME3 DHRS9 UBE2J1 ZMAT2 OGA BACH1 SAMSN1 POLR2E SEC61G RAB2A NDUFA3 KMT2E PAG1 IL6ST RNASE2 NONO COLGALT1 RICTOR SYNGR2 FRMD4A CARD16 NUDT5 SEMA4D LONP2 C1orf54 NEMF PSMB8 SURF1 TMEM50A PKM BTG2 COX5A VMP1 SARAF FUCA1 SRGAP2 BANF1 EMC3 UQCC2 CLN8 NCF4 PDPN CDC26 TTC17 PDGFB HLA-DRA RTF2 CCDC107 YIF1B SNX29 DDX21 ANTKMT TM6SF1 SAT1 FLI1 NDUFB11 CNOT4 DNAJA1 SAFB SNRPA HLA-DMA TUBA1B SEC61A1 PABPN1 RPS7 ATP2C1 GDI1 NDUFB2 FKBP1A ARHGAP22 RNASEH2B HTRA1 CD14 TMEM33 MDM4 MAT2A MYCBP2 CLEC2B SSBP1 PET100 IGSF6 MAGEF1 NBDY RPLP2 TRIM44 COX5B CCT3 VPS29 MTSS1 RPL21 VAMP3 HMGN2 CNOT7 PRKD3 CRELD2 SNRPF ARHGAP25 DEF6 UQCRC1 IFNGR2 STAG2 MFSD1 GTF3C6 SUGT1 ATP6V0D1 CPQ PTBP1 PEPD PRKCSH POLR2J MRPL34 JTB MGST3 MYL6 GNLY DDX39A ZFP36L2 CHD7 PNISR FKBP15 RGS10 USP8 OLFML3 ZNG1E ACAA1 BNIP2 RALBP1 ATP5MG MGAT4A CHCHD7 PSENEN MRPS18C APRT SNX17 C3 MYO9B ATP1A1 DCTN2 S100A8 HDAC9 COA3 ANKHD1 NDUFB4 FSCN1 UNC93B1 NRIP1 ARID1B SERP1 RHOA TBCB EIF4E CD164 ARPC4 MRC1 SMG1 MT-ND4L ATF6 SAR1A EIF6 ALDOA NUP62 PLD4 GON4L CASP4 HSP90AB1 BAZ2B KCNMB1 C1QB RPSA KIF5B SEC11C YWHAB EBI3 BZW1 CDC42SE1 COPS9 FBL CYTL1 ZNF22 ZNF706 SCPEP1 CNIH4 RSL1D1 DENND3 RNMT TUBB SYNDIG1 RPS28 COA6 TMEM35B HSBP1 MPHOSPH8 ALG3 ATP5MC1 GOLGB1 TXNL4A CHST11 RPL35 SMC1A IDH3G ATOX1 RAD23B LY96 PQBP1 RNF13 PRMT2 RGS18 BTG1 ARPC3 EIF3H CTTNBP2 ZNF562 SNX27 KMT2C VCP UBE2B BTF3L4 INTS10 MT1X ANKRD49 SDCCAG8 AP2M1 LEPROTL1 PAXX SF3B5 GPN3 BACC1 NOL7 TRAF3IP3 SLTM ARHGAP21 EIF2S3 FRMD4B GNG10 CD63 VTI1B NBL1 RPS3 CDC123 DOK1 LUC7L3 RHOG RPL7L1 DDT PICALM C5orf15 PKN2 EIF1B DDX17 TNFSF12 MS4A7 AP1B1 SLC25A3 RPL24 GRB2 CCDC12 LSM10 H1-10 AIMP1 DPY30 SLC2A3 HIF1A MMP24OS ACADVL ARF1 SMCO4 CXCL12 ZNF24 SHTN1 TMEM106A SRSF2 EVI2A ASH1L NDFIP1 SRRM1 GLRX PYGL SRSF7 PTPRJ NEDD8 GTF2H5 ABHD3 MYO1F SSR2 CNDP2 ATF6B CPEB4 SRGAP1 RNF114 P2RX7 JPT1 SCNM1 PTPRC IFI6 PGK1 PLA2G15 RPS2 SDHD NDUFV2 CCDC66 GPR183 MICOS13 HNRNPH1 PLD3 SYNGR1 USP53 EIF3J UBE2V1 FAM174C UBL3 DDRGK1 USP15 GADD45GIP1 FMNL3 UBE2L6 ABHD11 NCK1 PALD1 DDX18 ATP1B3 SMIM7 SSR1 SNRNP27 THEMIS2 SYK RBMX RACK1 LAP3 STAB1 PHPT1 AP3S1 ATP5PF UQCRB OXA1L ATP5PO MEA1 SCIN KRTCAP2 HMGB1 PSMC2 ENO1 EIF4A1 LRPAP1 ARHGAP24 FKBP4 AIF1 PSMD4 ATP8B4 INPP5D MANBA PTPMT1 LAMP2 CCND3 BCO2 UBE2D3 PSMG2 CLEC7A RPS24 MAGED2 CD59 CCNL1 LY86 TMA7 PRDX2 CRYZL1 IRF9 FNBP1 ADRB2 TM2D2 SLC1A3 OSTM1 ATP6V0E1 ARHGEF1 RPL17 C18orf32 LMO2 ARMH1 OAZ2 RGS16 TIPE2 CTSA VASP LAMP1 ATP6V1B2 LAPTM4A NDUFB9 ADORA3 ECH1 VDAC2 HLA-DRB5 SPI1 SNRPD2 PDCD10 RNPS1 XRN2 ELAVL1 SRSF4 PARP14 CTSC TPP1 CKLF C1QBP RPS19BP1 TYROBP CACYBP TAPBP ATR TM9SF3 VAMP8 TTC3 KRT10 ABI3 C1orf162 PSMB10 TMED9 TGOLN2 PDAP1 RGS1 PREX1 INTS6 MRPS25 SMIM30 RNF216 PTPN6 FUCA2 ZMAT3 UBXN1 CCNDBP1 YIPF3 G3BP1 LPAR6 UGP2 ESF1 UBC RWDD1 COTL1 MICAL1 ZFP36L1 FTH1 CD33 HIGD2A TIMP1 CHMP4A RTF1 RGS19 NDUFAF8 CSK SEC31A YWHAH IDH1 RRBP1 MRPS11 IRF3 PPDPF FERMT3 MRPL12 YWHAQ GABARAP CCNH RAB31 VSIR PRDX3 PFDN1 SELENOM RBM3 VPS35 PPIG CTSZ SLC8A1 PRKCD RPL38 SYF2 IFITM2 SERPINA1 EIF1AX SLC1A5 SHFL TRIM27 NDUFB3 EIF3I MRPS21 SSNA1 SF3B6 RPL27A PEA15 HLA-DQB1 NABP1 NMT1 GNB1 APPL2 RTRAF EPC1 LTC4S PSMC3 TPR MCOLN1 ZKSCAN1 CD84 KPNB1 PFDN6 SH3BP2 MPZL1 CYBB XAF1 HEXA RPL5 RPL28 SLC2A5 STING1 SKAP2 IST1 NUDT3 FOXP1 ZFP36 HNRNPA0 NUTF2 SLCO2B1 ANAPC16 DUSP1 H2AC19 TNRC6B OSTF1 MRPS26 ITGB2 MCRIP1 TCF4 CACNA1A LMAN1 ATP6AP1 C11orf58 NDUFA11 PSMD8 CREBL2 LSM5 IDH3B PDCD6 POU2F2 KNOP1 BIN1 B2M CSF2RA IL17RA TLR10 BSG SPTSSA SIPA1 EWSR1 LIMS1 ATRX HSPB1 CHCHD10 CNTRL RAB5IF ATM TIAL1 NCKAP1L TRIM56 CD300A JAK1 SLC25A6 IER2 ORMDL1 PAIP2 RPL37A JUN TMX2 VMO1 NUDT1 GNB2 CHORDC1 PWWP3A PLEKHO1 C5AR1 PRPF40A HMOX1 NDUFB10 PPP1R3E MTPN EEF1G STK4 TMEM258 SRSF1 EMC6 SPPL2A RBBP4 PRKCA YIF1A P2RX4 CCDC50 LUZP1 PAK1 PCBP1 RPL37 UNC50 LARS1 BNIP3L CARD8 CX3CR1 MGST2 UBL5 PPP1CB GPR34 RAP1A RAB29 RPS25 SLIRP PPCS MBNL1 A2M HSPA9 FKBP5 RNF166 SOCS6 UBE2L3 PABPC1 PSMD13 IRF2 FGD4 FAU CNOT2 TOR1AIP2 CD37 RPS8 STMP1 APBB1IP PFN1 CSF1R RBMS1 CPVL MTCH1 ARL6IP5 NDUFS2 GNAI2 ATP5MC3 MICOS10 PABPC4 MRPL3 FCGR3A ARMCX3 PLAAT3 SRGAP2B DAZAP2 TBXAS1 GSTM4 PSMD2 TPM3 IRAG2 NAGK LAGE3 LYN UBE2I BUB3 ZNF207 COX16 DNAJC10 USF2 VPS36 RAPGEF6 SERINC1 ILF3 TAF1D P4HB ZNF397 MACROH2A1 LLPH ZFTRAF1 ALOX5 CMPK1 NDUFA8 STX7 STT3B DYNLL1 NCOA4 SERINC3 IRS2 LSM4 HLA-A TSNAX ARID1A TNFRSF1A ZNF791 UFC1 PYCARD NAP1L4 MIF4GD CD302 CST3 ZSWIM7 CCT6A IDS FAM162A TLR2 IL4R CALM1 DDX27 DNM2 HSD17B12 ADPGK ADAR SUSD3 DCK IFI30 NSD3 MNDA POLR2J3 DUT CYBA CMTM6 MXD4 SH3KBP1 SLC39A10 SIRPA MRPS7 TMED2 CPM C9orf78 SDHB NRDC CBX3 KRCC1 EVL CSNK1D TANK SRSF6 COX20 CPED1 ACAP2 PTAFR SNX3 QKI IRF7 LIPA BOD1L1 EMC7 ST6GAL1 ITSN2 MKNK1 WTAP BASP1 ARF5 NDUFA6 PSMD7 EML4 TLR4 TRMT112 ABR RPS15A TMC6 HNRNPC MRPS16 DCLRE1C PCM1 GABARAPL2 TLR5 MT-ND4 GHITM TRAPPC3 TMEM167A UBE2D2 TCEAL8 ARHGAP15 BCLAF1 SAP18 RPS23 RPS17 MPC2 YIPF4 RPL11 ARFGAP2 METAP2 MT-CO3 ITGAM RPL10A TMEM14B CHCHD2 PLXDC2 BLVRB PHB1 DYNC1H1 PLTP KIAA0930 TPT1 RPS19 UBE2W RBM8A TRAPPC5 VMA21 CEPT1 NRROS GTF2I NUP42 ELF1 RPL36AL ARRDC1 MRFAP1 FAM204A CEBPA RER1 EEF1D SLC7A7 G6PC3 HMGN1 IMPDH2 PRKAG2 LRRC25 SNRPG PTPRE SEPTIN2 CLTA CIB1 MSRB2 CMTM3 CAT PIN1 SCARB2 ENG WDR1 EIF4A2 PIGT RHBDF2 LCP2 IMP4 CREB3L2 IDH2 ERCC1 HLA-B BST2 RPL36A MTUS1 PSMA4 MAP4K4 MIF PLEKHJ1 GIMAP1 ETFA NOP10 MRPL57 P2RY12 IRF2BP2 RAC1 GNAQ NSD1 MEAF6 DBNDD2 DNAJB11 NDUFC2 CD99 ANKRD10 GRHPR TEX264 PPA1 UFM1 CYC1 ATP5PB PRPF8 MARK3 DELE1 HERC2 SELENOF ANKRD22 RPL27 NCBP2 RABAC1 EIF1 WIPF1 RSF1 DHX36 DGUOK HNRNPA3 ERV3-1 NUDT14 RPL13 SELENOP FIS1 CTSH TIMP2 GGA1 LYSMD2 CEP350 EEF1A1 HNRNPD SPTLC1 ANXA7 TACC1 SPATA13 TLR7 TM2D1 TMBIM1 PSMC4 ARL6IP4 SLC39A1 GPAA1 SUMO2 CBR4 PTTG1IP SCAND1 APOC2 H4C3 GRINA ATP5IF1 BUD31 CCT8 NPC2 ZYX CISD2 SORT1 DARS1 PPP1CA FRG1 MTDH ANXA11 SLC16A3 KDELR2 STX16 COX7A2L RAB1A CCDC124 TMEM14C TBCA SLC11A2 MIS18BP1 HSPA6 CHMP5 STX10 NDUFA1 PSME1 MAP1LC3B SESN1 AHSA1 PFDN5 P2RY13 HNRNPDL ARF6 COX8A USP34 RBIS AP2S1 NFIC ALG5 CNIH1 PLCB2 MLXIPL RPN2 MAP2K1 UBE2V2 MANF VPS4B CHPT1 HCST RPL23 SLC9A9 SSH2 EIF5A CTNNB1 MRPS28 SIGLEC8 NSL1 HSPA1A PA2G4 FKBP8 CCR1 SETX JAK3 SLC35B1 STUB1 RTN4 TCF25 HRH2 ST3GAL6 WAC GIMAP4 SORL1 SUPT4H1 ACY3 MRPL23 NUP214 ATP5F1D XRCC6 EIF2S2 PLEK RBM25 TPRKB GPS2 EID1 PSMA3 PCF11 HLA-E HSP90B1 SLC25A11 FXR1 RAB7A LYVE1 DNAJC15 FYRD1 ERH SNX5 ISCU ME2 EIF4B TCEAL1 NDUFS7 BCAP31 MLX APOE JKAMP TCP1 MCRIP2 AP2B1 LENG8 NOP56 SRGAP2C OCIAD1 ARF4 CMTR2 TKT ELOC HLA-DPB1 LSM3 CHMP2A ANKRD44 SNRPD1 SEPTIN7 MRPL51 EIF4A3 TMEM208 CNPY2 ATP5ME MDH2 SLC29A1 LSM14A CDC42 IFITM3 SVBP EIF5B NDUFV3 SNF8 HAMP RENBP GARRE1 GPBP1 CNPY3 NGRN CALCOCO2 KAT2A C12orf75 NDUFS6 DHRS7 DOCK4 IRF2BPL HVCN1 HSPE1 NFKBIA MYDGF RASSF4 GCC2 PRDX4 SELPLG DNAJC8 ARPC1A ALKBH7 ADCY7 SCAMP2 APLP2 MOB1A HNRNPA1 BOLA2B CREG1 NDUFB6 CFDP1 C3AR1 CLPTM1 RPL4 RPS15 LILRB4 ZC3HAV1 SH3GLB1 SCP2 RABGGTB RNF7 AKAP9 TLN1 MRPL54 SGK1 THRAP3 RPAIN DDX39B CWC15 RSBN1L H3-3B HLA-DPA1 SUMO3 RBM42 RPL18 DHX29 HLA-DMB CAPZB EDF1 SNRPB2 ADRM1 HLA-DQA2 CRTAP RPL26 TLN2 NCF1 ADAM17 TOMM20 HPRT1 POLR2G NT5C REX1BD PMVK TMEM109 ARHGAP30 DNPH1 LSM7 CLK1 TMEM123 PPP3CA PFKFB3 ETV6 CSNK1A1 FDPS TMIGD2 RASAL3 COX6C ACIN1 AKIRIN2 RTCB RPL7A ERP44 BRK1 NSRP1 KDELR1 LSM2 NDUFS8 TIMM10 SDF4 ETS2 SEC14L1 ATP1B1 CAPZA2 RAD21 DRAP1 CALM3 BRI3 SRP9 STAT6 RNPC3 DPP7 NFIA CHURC1 HECTD1 RAB18 CLN5 NECAP2 CD47 LAT2 RIN3 PSMB4 RPL8 DPYSL2 ARID4B NCK2 CELF2 CASP1 GUK1 EIF3E XRCC5 NDUFC1 ZNF292 YWHAZ SIGLEC9 HMGB2 PRDX5 CSTB OS9 TOP1 ZNF638 RPL31 LILRA4 CTSB MRPL27 PPIB BAZ1A OSTC PAFAH1B1 RERE RAB8A BHLHE41 PIAS1 RPL7 INKA1 ATP2B1 GSTM3 FAM50A PSMA7 ZCRB1 CEBPB OAS1 ATP5PD RPL22L1 UPF2 RAB10 MTHFD2 RNASEK HCK WBP2 C1QA RHOC NUFIP2 EEF1B2 PPP2R1A RUNX1 AIDA NAA38 CCND1 YPEL3 SPINT2 YWHAE PSMB6 SCAF11 RPS14 CISD3 CHD9 PARVG TXN2 TRIM8 PSMB1 SLC38A2 IFT25 SF3B2 ELOVL1 RPS11 ST8SIA4 FGL2 BAX COX7A2 RPS13 MT-ND3 IFI27L2 ESD ATP6V0B APPL1 DBI PAPOLA STIP1 RBM4 NDUFB1 HP1BP3 CTNNA1 HADHA RPL23A DR1 ORMDL2 RPS4Y1 ATP5MK CMTM7 TMBIM6 MYL12B UBA52 ARPC1B ITM2B CHP1 H2AZ1 MAN2B1 TMT1A RHOT2 LACTB MRPL41 SASH3 RPS21 LSM6 PHF20 SON BIRC2 CALR SEC63 MACF1 PTGS1 SH3TC1 PYURF KPNA2 STMN1 CCDC88A SMARCA2 HOOK3 PDK4 UQCR10 ACTB SNX18 EMC4 GMFG PRELID1 ANAPC5 PSMB3 SLC11A1 IMP3 MT-CO2 PSMA5 RSRC1 SAMHD1 SETD5 PSMC5 TMED5 RNH1 CLEC9A NAGA UBE2E2 GIMAP7 PSMB9 MRPL40 CIAO2B DDIT4 FNTA TMSB4X PTPN2 REEP3 GRK2 CDK2AP2 SNAP23 RAD23A CFAP97 EBPL GATM U2SURP CHMP3 LAMTOR4 LGMN ANAPC11 TIAM1 TAX1BP3 MED4 NFE2L2 ARLN HINT1 PNRC2 MIA2 CCDC144A DDX24 SELENOH PNKD EPB41L2 BUD23 COX14 PHIP EMP3 IER3IP1 LAMTOR1 TSG101 POLD4 MTIF3 SPCS1 ANP32A DDOST GNL3 SYPL1 RPL6 MBD4 ADGRG1 TIMM13 GATAD1 NDUFA2 GNB4 AXL CFLAR RPL29 CALM2 PJA2 SPG7 TMCO1 COX7C SQSTM1 GRPEL1 PADI2 SFPQ KLHL5 UBB PARP9 ATP6V1F TSPAN3 GAS6 SRM POLR2L RAP1B IRF8 ARPP19 GTF2A2 CDK2AP1 EHD4 RAB5C FCER1G CYFIP1 LDHA ATP5F1C PTP4A2 BBX LGALS9 HNRNPL ATG12 RBM39 MYH9 BDP1 SNRPC TRIM22 HSPA8 ACSL1 DOCK10 IGSF21 CCNI LBR MZT2B HNRNPU TCIRG1 MS4A4A SUB1 POLR2F IK GAL3ST4 CFD SRGN LMO4 MESD GSN MAFG SNCA BLOC1S1 PLXNB2 RO60 CD86 TMEM219 NAV3 UBE2F LGALS1 PYCR2 LCP1 UQCRFS1 SQOR TRA2B CARD19 NPL FBXL15 BCAP29 TMIGD3 FOS MAPRE1 DNAJC3 ARHGAP26 GIMAP5 ITGAX TRAM1 IL16 PRP4K FEZ2 ALDH2 PRR13 ACTR2 TXN AURKAIP1 ZEB2 XPO1 PSAP ARHGAP9 CDC37 ITM2C NDUFA7 GGA2 FTL SERPINB9 ARPC2 TMEM179B SOD2 TCEA1 RPS3A COMMD1 NSFL1C ARF3 CIAO1 MSN ABHD12 AAMP SPN BRD10 EPS15 PHF14 RBX1 CSKMT C1orf122 COMMD7 ATP6V1E1 NDUFB5 CCT7 LYL1 COXFA4 ITPRIPL2 UCP2 ARL6IP1 KCNK6 ILF2 NIPBL AUP1 RNF145 TMED7 SLC4A7 RPS6KA1 GDI2 NUDT16 TLE4 PCBP2 NDUFS3 IAH1 XBP1 PCMTD1 MPLKIP IRF5 EEF2 DDX6 MORF4L1 PSMB5 SMAP2 SPCS3 SLC25A39 TALDO1 ZRANB2 ENSA TRIM13 C6orf62 LIMD2 B4GALT1 MAFB PARP1 BID FNBP4 IKZF1 NOP58 TOX4 TUBA1A SIVA1 HNRNPH3 MCF2L IL10RA RPL3 PIK3R1 SMS ZC3H15 LAMTOR2 MRPL18 GLUD1 UQCRC2 NARS1 PRMT1 MT-ND5 CEP170 CUTA ANXA5 MT-ND1 TAOK3 CWF19L2 S100A9 PLEKHB2 CEBPZ EFHD2 STOM NOP53 PCBD1 SNX6 LYZ SOD1 NIFK GRAMD1A CDK5RAP3 WSB1 EIF3L PBRM1 ADAM9 MAF SLA DNASE2 COPS6 CD53 DAB2 FDX1 MTLN CBR1 RAN LPAR5 ERICH1 RBPJ BIN2 ADAM10 CCAR1 ATP6V1G1 SPP1 MRPS34 SS18L2 WASHC1 EIF4EBP1 MAF1 DBNL FCGR2A CHMP1B CCT2 COPE SNX2 IL18 ROMO1 KGD4 ZFAND6 NAIP TMEM165 RPL26L1 KTN1 SAFB2 LILRA2 H2AC6 COX17 RPS5 UBXN4 GLDN MLF2 SLC25A37 GPR84 CCDC47 TRIR ID2 MT-CO1 SET CYCS MFF ARHGAP4 PTEN PCSK7 MRPS18B SPCS2 CD81 MRPL14 EIF3M GTF3A IFI16 YBX3 COPA TMEM259 CHI3L1 TREM2 AIP TMEM256 HSPH1 ETV5 HNRNPM OXR1 H2AJ BEX4 PLSCR1 HNRNPAB TAF7 CORO1A H2AZ2 SUMO1 SRSF5 MEF2C ARAP1 FGFR1OP2 TXNDC12 GLIPR1 RBM6 TRMT13 OST4 TRIM38 PUF60 CD58 HLA-DRB1 ITPR2 HERC4 PRAM1 TYMP MIA3 GSPT1 HADHB CAP1 ASCC2 NDUFS5 TXNL1 AAK1 SPAG7 ITGB1 MT-ND2 DNAJB6 ILK FKBP2 RPLP1 MRPL20 AKR1B1 RCSD1 COX6B1 N4BP2L2 LSM8 METTL9 CLIC1 PNN NDRG2 PIH1D1 WASF2 CDK13 TSC22D4 MT-ATP6 ATP6V0A1 DDX5 IKBIP SP100 PPP4C MZT2A SNRPN ATP5MC2 CORO1B CSTF3 DPM3 TCEAL4 NUCLEOLIN UBE2K IL6R POP5 HACD4 NOSIP MEF2A VAPA PRKDC SDR39U1 NPM1 ACP1 DEK SNW1 NAA10 GPX4 JMJD1C LITAF SMARCE1 RNF167 TMSB10 SNRPB EPS8 LGALS3BP ARHGAP27 P4HA1 KHDRBS3 PSMC1 ETNK1 TECR LPCAT2 KIDINS220 NUCB1 PPP1R12A TERF2IP JUNB RPL18A SEC62 NAP1L1 ARL2 NDUFV1 CHD2 LAMTOR5 PRDX1 ATP6V0C LYPLA1 COMT VKORC1 DHRS3 MS4A6A SOAT1 MED28 SERPINF1 RPLP0 R3HDM2 CELF1 FMNL1 M6PR RNF213 ACTR3 FUS RGS12 CCDC85B HNRNPH2 PIN4 PDIA6 CEBPD TGFBR2 ERP29 PRRC2C MED10 VPS28 RAB14 C1orf56 IPCEF1 DENR HNMT RGL2 TM9SF2 TMED10 ELMO1 GCA SF3B1 ARL5A RNASET2 SH3BP1 PRKAG1 MDH1 PPHLN1 DOCK2 ARPC5 TRIP11 LPIN2 MITD1 AIG1 OAZ1 MCL1 RPL14 CD46 RNASE6 TXNDC17 WASHC4 GYPC SUMF2 ATP5MJ B3GAT3 SWAP70 VAMP2 TMEM9B PLAC8 HEXB IFNAR1 CSNK2B NR3C1 ENY2 FYB1 GAPDH CSF3R ENTPD1 TCEAL3 NDUFS4 RRAGA DIP2A ARHGAP12 DYNLRB1 OGFRL1 ATP5F1E ADAP2 PIK3IP1 REEP5 CXCL16 NASP OLR1 TMUB2 EIF3D CTNND1 CNBP SAT2 MARCKS EIF3F SDF2 GPATCH11 LRRK1 HSPA1B NUMB POLR2I S100A4 CHMP4B HDLBP NINJ1 EIF3A HNRNPUL1 CSDE1 TMED4 MRPL24 YTHDC1 ZNG1A TAX1BP1 LMBRD1 MRPL17 POGZ TPI1 EMC10 SDHC SMC3 TUT4 IL13RA1 RPL34 HSPA5 ARHGDIA EVI2B TMEM147 SELENOS TGFB1 APEX1 FOXN3 TMEM156 CHD1 LST1 UBE2N GSTP1 SNX1 PTMA SDCBP UQCRQ CD68 SECISBP2 SLC25A5 NDUFA5 TMEM176B TMEM50B EIF3K MAP1S GNG7 PPP2CA NDUFAB1 RPS20 CDC50A CSNK2A1 BMP2K EIF2A SRSF9 MLEC LRMDA NME1 SERPINB6 IL10RB NICOL1 TTC14 SNRNP70 RDX KCTD12 OTULINL GALNT2 DAP3 COMMD3 SLC50A1 PRPF38B ADAM28 CYTH4 HAX1 RBM17 RPS6 CTSL USP16 RAB11A RSRP1 EIF5 VDAC1 ATF4 IFNGR1 SCN1B SNAPIN CYBC1 MRPS24 TOMM7 PCNP RPS27 ASAH1 EIF4H ABI1 OSGEP TGFBR1 CCDC88B PNRC1 DNAJB1 SYNCRIP FCGBP TDG TIMM17B SERPINB1 DNAJB14 TTC1 SSR3 SRP14 SEL1L PPIA RPL39 CD163 PLAAT4 ELOB FXYD5 CCT4 FKBP3 SNRPD3 LARP7 GM2A ATG16L2 LMAN2 PDIA3 FAM133B RPL10 RPL22 TIMM8B PSMC6 PRDX6 TSPAN14 RPL32 CLTC MORF4L2 GAA CGGBP1 DDAH2 HERPUD1 CAPG DNAJC7 TMEM59 SELENOT FNIP1 PAN3 SLC38A10 ARID3A HPS4 HLA-DQA1 RPL13A TPM4 NDUFA12 DRAM2 MED13L LDHB SEM1 RHEB H3-3A LEPROT CD74 NAA20 HAVCR2 ATRAID RTN3 CAMTA1 RNF181 CIRSR FOLR2 MGAT1 RPS29 YBX1 PEBP1 PTPN18 RNF130 TBL1XR1 HNRNPK MRPL55 APOC1 NHP2 PMS1 RBM23 PHF11 SURF4 HPGDS SNRPE ATP5F1A CIRBP PIM1 S100A11 SNU13 C5orf24 STAT3 ATG3 SEC11A MRPL33 HSD17B7 BBLN NENF ROCK1 RBM5 TARDBP DST PLK3 RBM47 COPZ1 CTSS SERBP1 TOMM5 PPP1R18 RANBP1 CD4 APH1A SRSF3 CANX CCT5 RDH11 METTL26 UBE2G2 ADISSP SPSB3 HLA-F FCGRT CAPZA1 MILR1 TAB2 EIF2AK2 ATP5MF DIAPH2 C1QC SLC3A2 ACTG1 CTSD DCXR SELENOW NHLRC3 DOCK8 ADIPOR1 TMEM230 MERTK RPS27A SPRED1 CYRIB PSME2 RPS16 PRNP CENPX KLF6 BRD2 RPL19 MSR1 TOMM22 RALY TMEM160 LTBR IGFLR1 NACA DISC1 ETFB ARHGAP45 SREK1 TMX1 HNRNPA2B1 SF1 DEGS1 SARNP MT-CYB HMGN3 RPS26 NME2 TRA2A GSTO1 PHYKPL GLUL NCOR1 ST13 MX1 TMEM126B LHFPL2 GNG5 LRRFIP1 LTAP1 GNAS PGAM1 PELI1 HNRNPF TWF2 DERL2 UQCRH GPR108 NDUFB8 ZFHX3 CLNS1A FGD2 MT2A IER3 PCMT1 KHDRBS1 TAL1 GGNBP2 TUFM ZNHIT1 SPECC1 TMEM248 SSU72 PFDN2 OFD1 ARHGDIB ZNF106 DDX46 SMIM29 RAB32 ERGIC3 DYNLT1 CYB5R1 AP1S2 GPSM3 PAK2 COX4I1 SRSF11 DAGLB NDUFAF3 HSP90AA1 EIF3G TNFSF13 NUCKS1 PHC2 EIF4G2 VOPP1 SRPRB NDUFB7 CALHM6 PILRA REEP4 RAC2 RAB6A PDIA4 AGPAT2 RPS4X HPS1 DMAC1 NRP2 DAD1 SEC61B TMEM205 ECHDC1 LILRB1 LSP1 CLTB SMIM26 RPS9 NANS SREK1IP1 H1-0 GNAI3 PTGES3 PHB2 NDUFA13 HSD17B11 RPL15 PLAUR THOC2 RIN2 SMDT1 SSB NUDC RPS18 RPS12 IFI44L SRI FCGR1A LAPTM5 STXBP2 CDKN1A WAS SERPING1 POMP KANSL1 MRPS5 THOC7 RPL12 SP110 PSMB7 SKIL TSPO HLA-C DYNC1I2 TNFSF10 RSRC2 SEPTIN6 MIEN1 FPR1 CAB39 SDF2L1 TM2D3 APOBEC3C COMMD6 GNPTG REL BTK GOLGA4 SENP6 CTTNBP2NL APMAP PRCP SRRM2 GSTK1 CAST SUSD6 GPR65 VPS13C SFT2D1 DDX3X SRSF10 NUBP1 HCLS1 MBP
